Paper: PMC6002886
Gene lists read by software from the paper's tables and supplementary files (Rummagene). Names were converted to human gene symbols, whatever the organism studied; row order is not kept.

Column: v1.xml-Table_2-MMP_TIMP
Genes (10): MMP28, TIMP1, MMP7, MMP3, MMP2, TIMP4, MMP12, MMP9, TIMP3, MMP8
